Source: Rummagene, which extracts columns of genes from supplementary tables. Genes are given as human symbols even where the study used another organism, and not in the table's order.

Genes (5): EPCAM, MLH1, MSH2, MSH6, PMS2
Column: 10689_2017_Article_62.nxml--MMR_gene_mutated
Caption: of MCC after a segmental colectomy versus an extended colectomy was 8.56 (95% CI **3**)  Frequency of MMR gene germline mutations in this meta-analysisMLH1MSH2MSH6EPCAMPMS2

Paper: PMC6182577
